Gene lists read by software from the paper's tables and supplementary files (Rummagene). Names were converted to human gene symbols, whatever the organism studied; row order is not kept.

Genes (26): BBS10, CNGA1, C1QTNF5, PCARE, BBS9, BBS4, CA4, CERKL, ABCA4, BEST1, ADAM9, CHM, CLRN1, BBS5, BBS7, AIPL1, CNGB3, BBS12, CDH23, CNGA3, ARL6, CDHR1, BBS1, BBS2, CACNA2D4, CNGB1
Column: 41431_2019_548_MOESM1_ESM.docx-1-HGNC
Caption: syndromic condition was provisionally made when the phenotype fulfilled predefined diagnostic criteria (Supplementary Table **S1**)  Supplemental_tables_SyndromicIRD_supp-tables-S1-S11

Genes (28): IDH3B, WHRN, MKKS, KCNV2, MKS1, ADGRV1, IMPDH1, FZD4, LCA5, EFEMP1, ELOVL4, GUCY2D, FSCN2, LRP5, MYO7A, GNAT2, GUCA1A, GUCA1B, DHDDS, EYS, KLHL7, IMPG2, FAM161A, NDP, LRAT, CRX, CRB1, MERTK
Column: 41431_2019_548_MOESM1_ESM.docx-1-HGNC_1
Caption: syndromic condition was provisionally made when the phenotype fulfilled predefined diagnostic criteria (Supplementary Table **S1**)  Supplemental_tables_SyndromicIRD_supp-tables-S1-S11

Genes (25): PDE6G, PCDH15, RDH12, PDE6A, NRL, PRPF31, PRCD, RDH5, PRPF6, PITPNM3, NR2E3, RGR, RIMS1, PDE6C, RBP3, PRPF8, PDE6B, OTX2, RGS9, PRPF3, RD3, PRPH2, RAX2, PROM1, RHO
Column: 41431_2019_548_MOESM1_ESM.docx-1-HGNC_2
Caption: syndromic condition was provisionally made when the phenotype fulfilled predefined diagnostic criteria (Supplementary Table **S1**)  Supplemental_tables_SyndromicIRD_supp-tables-S1-S11

Genes (24): RP2, TULP1, RIMS1, UNC119, TRIM32, SEMA4A, RS1, RLBP1, USH1C, SPATA7, RPGRIP1, TIMP3, RP1, TEAD1, ZNF513, RPE65, SAG, TOPORS, TTC8, RP9, USH1G, USH2A, SNRNP200, ROM1
Column: 41431_2019_548_MOESM1_ESM.docx-1-HGNC_3
Caption: syndromic condition was provisionally made when the phenotype fulfilled predefined diagnostic criteria (Supplementary Table **S1**)  Supplemental_tables_SyndromicIRD_supp-tables-S1-S11

Genes (30): CFAP410, BBS12, CAPN5, PCARE, CACNA2D4, BBS2, CDHR1, CDH23, CA4, BBS7, BBS1, BEST1, CABP4, ARL6, CACNA1F, C1QTNF5, BBS9, AHI1, BBS10, ADAMTS18, CDH3, ARL2BP, ACBD5, CC2D2A, ABHD12, ADAM9, BBS4, BBS5, AIPL1, BBIP1
Column: 41431_2019_548_MOESM1_ESM.docx-2-HGNC
Caption: syndromic condition was provisionally made when the phenotype fulfilled predefined diagnostic criteria (Supplementary Table **S1**)  Supplemental_tables_SyndromicIRD_supp-tables-S1-S11

Genes (31): DHDDS, EFEMP1, CNGB3, CLRN1, WHRN, CRB1, EYS, CDHR1, CNNM4, CRX, GNAT1, CYP4V2, CNGA3, CERKL, EMC1, CSPP1, CLN3, CNGA1, ELOVL4, CEP164, FSCN2, ADGRA3, CNGB1, GNAT2, FZD4, CIB2, CHM, DTHD1, FLVCR1, FAM161A, GNPTG
Column: 41431_2019_548_MOESM1_ESM.docx-2-HGNC_1
Caption: syndromic condition was provisionally made when the phenotype fulfilled predefined diagnostic criteria (Supplementary Table **S1**)  Supplemental_tables_SyndromicIRD_supp-tables-S1-S11

Genes (30): KIF11, LCA5, MKS1, HMX1, ITM2B, IFT140, MFRP, GUCA1A, INPP5E, GUCA1B, KLHL7, IMPG2, GRM6, IMPG1, LRP5, KIAA1549, IDH3B, MKKS, LRAT, INVS, KCNJ13, KCNV2, IMPDH1, IQCB1, HARS1, GPR179, ADGRV1, LZTFL1, GUCY2D, MERTK
Column: 41431_2019_548_MOESM1_ESM.docx-2-HGNC_2
Caption: syndromic condition was provisionally made when the phenotype fulfilled predefined diagnostic criteria (Supplementary Table **S1**)  Supplemental_tables_SyndromicIRD_supp-tables-S1-S11

Genes (29): NPHP1, PEX7, OAT, PRPF3, PCDH15, PDE6A, MYO7A, MVK, PRCD, NYX, PLA2G5, PANK2, PDE6C, NEK2, NPHP4, PROM1, NMNAT1, OTX2, NRL, NPHP3, PEX1, PCYT1A, NDP, NR2E3, PDE6G, PHYH, PITPNM3, PDE6B, PRPF31
Column: 41431_2019_548_MOESM1_ESM.docx-2-HGNC_3
Caption: syndromic condition was provisionally made when the phenotype fulfilled predefined diagnostic criteria (Supplementary Table **S1**)  Supplemental_tables_SyndromicIRD_supp-tables-S1-S11

Genes (28): RP2, RIMS1, SDCCAG8, RD3, RHO, RDH12, RPGRIP1, PRPF8, RBP4, SLC24A1, RP9, PRPH2, RAB28, RPGRIP1L, RP1, PRPF6, ROM1, RAX2, RLBP1, RPE65, RGS9, SAG, RBP3, RS1, RDH5, RGR, SEMA4A, PRPF4
Column: 41431_2019_548_MOESM1_ESM.docx-2-HGNC_4
Caption: syndromic condition was provisionally made when the phenotype fulfilled predefined diagnostic criteria (Supplementary Table **S1**)  Supplemental_tables_SyndromicIRD_supp-tables-S1-S11

Genes (20): SPATA7, WDR19, TOPORS, USH1G, TULP1, TRIM32, VCAN, TEAD1, VPS13B, TMEM237, TTC8, SNRNP200, ZNF423, ZNF513, TSPAN12, TIMP3, UNC119, USH1C, TUB, TRPM1
Column: 41431_2019_548_MOESM1_ESM.docx-2-HGNC_5
Caption: syndromic condition was provisionally made when the phenotype fulfilled predefined diagnostic criteria (Supplementary Table **S1**)  Supplemental_tables_SyndromicIRD_supp-tables-S1-S11

Paper: PMC7171123
